Paper: PMC11101681 (part 13 of 25)
Source: Rummagene, which extracts columns of genes from supplementary tables. Genes are given as human symbols even where the study used another organism, and not in the table's order.

Column: mmc9.xlsx-SAINT_NT_CTF4_vs_HEK293-Prey; mmc9.xlsx-SAINT_CTF4_NT_Results_interact-Prey
Genes (1844): ILF2 EEF1A2 AP3M1 SUGT1 UQCRQ RPS23 KNOP1 TAGLN2 TIMM44 BAX IFRD2 RPL24 SF3A1 SCYL2 NCBP1 ZDBF2 EIF3G ZNF280D RDH14 LIG3 DDX21 ARID1A LBR EEF1A1 STX12 ADD3 WDR36 CHD8 CDC5L RBM12 GK RPS11 CYC1 CFDP1 CLTC RSL1D1 SLC25A21 BAZ1B SMU1 RBM25 ARL8A AP2S1 MMS22L ATP6V1H COX6C CDC42 GTPBP1 HSP90B1 MAP4K4 RECQL5 SRRM1 NME3 DVL2 TBL3 TBP PUM3 DKC1 KARS1 CSK EIF3F ANKFY1 KDELR2 PSMD1 DDX56 UNG SLC27A2 LSS HSP90AB1 SAR1A RPL6 PEBP1 NDUFA13 DDX39B ORC3 MCTS1 EML4 AASS ARAF PMPCA U2AF2 PFAS CTBP2 GTF3C5 BZW1 NONO LRRC59 PIK3C3 SKIC3 PSME3IP1 ZMYM4 PSMD4 SFXN1 TAF6 GAPDH HCFC1 NAT10 REEP5 ACTR2 SLU7 VDAC1 ABCF1 CBX1 RAC1 ERCC5 YME1L1 CLPTM1 RFC3 TOP1 SUPT5H WDR5 EIF3C MTCH1 EEF1E1 NCKAP1 HELLS DDX20 SMARCC1 DHX8 PALLD DDRGK1 YWHAB DYSF CDK9 DRG1 USP7 DARS2 VPS35 ECPAS IGBP1 RBBP6 BYSL G3BP1 MCMBP PPP1CB MORC2 GMPR2 ERH SAMM50 TELO2 ATF7IP CCNB2 RBM28 USP14 SNRPB2 BLMH TARS1 FEN1 INTS7 HM13 EIF3B TARS2 CTNNA1 PSME1 NOL6 ZNF318 CHD1 ESS2 ACADVL SF3B3 KIF5B TMEM33 ESYT1 PSPC1 DPP3 ELP1 H1-3 AP1B1 AURKB PDS5A SETX ORC4 WDR18 MAPKAPK2 BRCA1 RFC1 KIFC1 SARM1 ILKAP MGA HARS1 MRPL22 PSMG2 PRRC2A PSMD6 BSG RPS20 RDX DHCR24 EMC1 NDUFA9 CDIPT CYB5B RBM26 RPL35 PRPF40A OLA1 VAT1 MED1 COX4I1 SLC2A1 SF3A2 TPI1 CCT4 ATP2B1 AP3B1 NDUFV1 PCYOX1 DCDC1 MACF1 TMEM14C CRNKL1 HACL1 MTA2 NSFL1C SEC24C BRD8 HNRNPK GCLC CWF19L1 POLR3D YKT6 KIF20B TMX1 ANP32B NVL ZSWIM8 ATP5F1B CHMP4B PTRH2 DIAPH3 GBE1 RBM10 GBF1 DAP3 PRPF6 RPL38 ATP6V1C1 AKR1B1 PUF60 FXR2 HSPA9 EBP COQ8A TFAM CYP51A1 PGAM5 HNRNPA0 PSMD7 ADNP MAPK1 RPL15 TBL2 AIMP2 RNF2 CLASP2 KPNA1 PDCD5 PUS7 SCYL1 PPIB SNX2 CHTOP ZBTB21 IBTK RPS24 ECI1 FMR1 FKBP4 SPTBN5 CDK4 TAMM41 KHSRP ZNF605 EMC4 HSD17B12 LDHB UTP4 LIN54 EIF4A2 SLFN11 MCM7 RBP4 RPS25 PAICS NSMCE1 PBRM1 SLC25A6 TPD52L2 RBMX ATIC TOMM40 ADSL PHGDH PRKCD DCUN1D5 SMAD2 DDX31 CHD1L CCDC137 EIF4A1 COXFA4 TRABD DHX57 THEM6 RPL36 MSN PGK1 PTBP2 GSTO1 ESF1 TST ATP5MG EXOSC7 AZGP1 RFX5 TM9SF4 RPS3A ATRX CCDC47 PARP2 PRRC2C CNOT1 SET AP3S1 PPP5C TRIM25 SLC4A1AP XRCC5 PRKAA1 RUVBL1 PMS1 TMED10 SFPQ SORD ACOT9 SHMT1 SALL2 HMGB2 WDR75 TOE1 SENP6 GSTM3 PC KMT2B BROX ANXA7 TWF2 ARF3 RPL7 POLR1E TXNL1 IRS4 UQCC1 RBM14 SND1 CARS2 YTHDF2 KAT6A NT5DC2 AHCY TFIP11 PDS5B THOC5 LRPPRC HSPH1 SETD2 MRPS24 YBX1 SNRPB CPSF1 PRDX2 AARS1 ISYNA1 ZNF829 ALG5 PCNP MRPL19 NFRKB DCXR TOP2A IMP4 TRAP1 GANAB ZMPSTE24 MSH3 SLC25A11 FTSJ3 MAP2K1 EXOSC3 NCAPG2 RAB1A WDR1 POLR1B MAT2A UBE2M COPG1 VARS1 PDCD11 RAB5B LEMD2 DYNC1H1 TOMM22 NMT1 CALM2 KMT2C SDAD1 EIF2AK2 STK38 BBX TAF9B RAB5A SCO1 API5 RPS15A MAP2K4 MAP4 RPL35A RPS18 GPATCH4 CDK11B SSB LPCAT1 FIP1L1 NOP58 ALG6 EEF1G CCT2 MYH9 SMARCAD1 TNPO1 UFL1 ATAD3A GSK3B PTDSS1 CYB5R3 YWHAH ZNF384 BPTF SUCLA2 WDR3 RPL37A RHOA FASN PSMA7 ATP5F1E CBL GTF2I HNRNPU PFKL SF3A3 NCAPH PTBP3 VTA1 ELAC2 RRM2 PRAF2 NUP155 PSMA4 MAPRE2 ISOC1 MYBL2 TP53BP1 COPS2 TSLIG3A KIF2A AUP1 ARHGDIA RREB1 NUP85 TYMS ILF3 RPL17 MORC3 NAE1 NASP DIAPH1 CMTR1 APOO KATNAL2 NME1-NME2 ZNF638 MDH1 CANX MRTO4 IGF2BP3 ERO1A CLIC1 IQGAP1 CHAF1B HNRNPC GNPDA1 SUB1 B2M RANGAP1 RPS6KB1 CLSPN CHERP PPP2R5C PABPC1 PPP4C ATP5MK SERPINA1 NDUFAF4 NEMF IPO7 DNAJC11 CNOT9 SMC4 SAMHD1 ASS1 CUL2 ARID1B RNF113A KDM1A UTP15 PREX1 DDX41 MTOR AHSA1 TWF1 SMAP1 RPS3 UTRN COPZ1 DDX39A ASNS KPNB1 WDR70 FKBP8 CPSF7 CUL5 MRPL16 MPDU1 FLYWCH2 THRAP3 BCOR SERPINA6 MDH2 MOGS SAP30BP RBM42 OBI1 RDH11 COPB1 DDX5 THUMPD1 DDX10 RPS5 DNTTIP2 EPHX1 TUBGCP2 MGST3 NXF1 NSUN4 PTBP1 ACAD9 DNM1L GNA11 FERMT2 RAB1B LRRC41 RPS4X HACL2 FARSB ZNF451 G6PD RPL7L1 PRPF4 SNRNP200 PIGR PPP2CA SEH1L NAMPT LDHA STAG2 INTS11 RANBP2 UROD CDK1 RARS1 RIF1 MBOAT7 STIP1 FBL RAB5C ZMIZ2 EIF4G2 ATP5MF TSHZ3 TUBGCP3 SIN3A SNRPE NCLN U2AF1 CAPN1 NANS CAND1 CAB39 LARP1 FIGNL1 DHX37 ALDOA NAA50 POLR2A TECR CKAP5 GLO1 PAK4 GOLT1B STT3A MTCH2 ANAPC5 XPNPEP1 PPAN RPS2 CENPI SLC25A4 ARPC2 MCM10 RPSA POGLUT2 POLR3C GOT1 PDIA6 SNAP23 PRDX3 MRPS9 MAP1B MCM5 ABCF2 ZRANB2 SACM1L LTN1 RAB21 SLC25A1 MYO1C SCAF4 RPS10 EIF4G3 ARF4 PTPN11 PYGB TARDBP CYFIP1 RPL30 CDYL ATP1B1 RNPEP ZNF292 MYBL1 BCLAF1 NLE1 AGL XRCC6 POLA2 EIF2B1 HAUS6 UTP14A CRKL NUP214 MATR3 PHB1 HK1 PLS1 SUPT16H AP2A2 BRD9 ATAD1 RAB6A SLC3A2 TPP2 SCO2 IK TTF2 HSPBP1 CSE1L HK2 KRR1 PRPSAP2 EIF4G1 DNAJC19 PAPOLA RBM4 WDFY1 SSR1 IPO4 HSPD1 GRHPR CTH CEBPZ PHIP CBR1 PREP RFC5 DYNLL1 MGST1 PIAS2 EDC4 HUWE1 NUP188 TP53 OSBP MYLK VWA8 CSNK2A2 OCRL SFXN4 AAAS NUP153 NDUFB3 ALDH7A1 MMS19 BAZ1A MCM6 PHF21A SARS2 AGPS RCL1 COMT TASOR WARS1 TCAF1 UBA1 COPS5 NCOR2 TOP2B SEC31A PRKAG1 AP2M1 TAF9 CAPNS1 ITIH4 TM9SF3 TMEM209 DHX9 GCN1 PDCD10 ZNF195 FARSA RPS13 CCNT1 PPP1R10 SPAG9 ACLY SART1 RPL27 PRPF38B EPB41L3 MTX1 PSMA6 FABP5 STIM1 CSNK1A1 PPP4R3A RPL23 MYH10 PITRM1 EIF3A ORC2 PAF1 ZFC3H1 MCU CCDC22 JUP POLD1 CDK2 MDN1 ZC3H18 DHX35 MEPCE SYMPK GOSR2 RPL10A ZNF711 TPX2 ARPC3 ZC3H11A RBM17 BUB3 SAFB2 RO60 MTX2 STAT1 ALDOC SNF8 DNAAF5 EIF4H PPP6C IMMT CDC37 RTCB NBN CYFIP2 USP34 SLC16A1 SFXN3 RAB3GAP2 DHODH GATAD2B TSFM RNF169 PREB COIL DDX17 PKN1 CLIC4 FKBP11 CTNNA2 MYCBP2 EMC7 MAPK13 NOM1 CDK5 NSF PDLIM1 CCAR1 POLR2B KPRP EIF3D MAP7D3 ARPC1B TCP1 ANXA2 SMARCD2 INTS12 GAPVD1 NUP205 HNRNPA2B1 HBS1L RPL13 UBR4 PYGL MORF4L2 UTP18 DHX40 VKORC1L1 DDX51 SLX4 SMARCA1 HLA-A CUL3 LMNA PLEKHG5 ALDH3A2 NKRF CAPZA2 ETFB DERL1 GNL3 ACSL1 PDIA4 PGD DIDO1 BZW2 DNAJC7 CMAS CYRIB RPL5 RRBP1 CAMK2D CCDC93 HACD3 KPNA6 RNASEH2B DNAJB1 SNX27 CAD NOL9 ATP1A1 ECI2 ERGIC2 TRPS1 CHID1 DOLPP1 PRPF31 SLC25A5 MCM3 FLOT1 BCAP31 PGM3 CCNB1 NR3C1 ARF6 RPS6KA1 PRPS2 SLC7A1 PSMD2 HMGB1 CAP1 HNRNPR PPM1G MTHFD1 POGZ HEATR3 TMEM63A MT-ATP8 MIF SART3 HNRNPM RBM27 OCIAD1 FHL1 SMARCB1 NOC3L DCAKD HSD17B11 ATAD3B LMAN1 NOP2 SMG1 EIF2S2 ADAR SBNO1 KIF23 PLOD1 PHAX URB1 PNP GPI PICALM VPS26A SLC25A3 SLTM REV3L NAT14 ZNF91 EIF3M NDUFA10 SF3B1 EFTUD2 MAPRE1 ARFGAP3 FHOD3 PSMB3 RBM22 MTREX MRPS7 PSMB2 SLC38A2 CCT7 PSMG1 GOSR1 PRPSAP1 PCID2 PFKP MED27 PPIL2 HSPA4L LYAR SNW1 AQR DDX18 PRDX6 IARS1 HIGD1A EXOSC9 EIF2S3 SLC35B2 TIPRL GTF2F1 NUCKS1 SPEN SMARCA4 RPF2 CDK12 DHX30 CPVL CNP RPS27L GPATCH1 NMD3 CDK13 MTDH LCLAT1 VDAC3 RACGAP1 THOC2 YWHAQ DNMT1 PKN3 GATAD2A CP SMARCE1 SRP68 TKT UBE2N NCAPG SAAL1 POLR1A U2SURP NDUFS2 XPO1 TMED9 KMT2A RBM5 RCC2 PRMT7 PCBP1 ZNF512 PTPN1 XAB2 RPL9 DIS3 MAGT1 LAS1L NUDC NT5DC1 RBM39 RRS1 NUP107 ACSL3 SURF4 STAT3 CSTF3 CORO1C DHRS7B H1-2 MTHFD1L KNL1 MYBBP1A NOP14 DVL1 RPL3 PPP2R2A HLCS MOB1B NUCLEOLIN RARS2 CCAR2 LRIF1 VPS45 NDUFS3 PSMD11 CWC22 PPP2R1A DDX42 GCLM TTLL12 NIPSNAP2 TXNRD1 NACA ABCE1 BLM BRIP1 STT3B NOL11 ELP3 MRPS27 RPL21 TRAPPC3 HNRNPUL1 MYO1B MAPK9 PRP4K PRKDC BLVRA ADH5 GSTK1 VIM ZNF512B SCCPDH ABCB7 YIF1A H1-10 ERMP1 HSPA4 METTL1 UQCRC2 COX15 UIMC1 CDC73 NEK9 RPS14 PKP2 TAF4 FAM162A PAFAH1B1 DDOST TM9SF2 SGO1 TPR NARS1 DPY19L1 RNF168 SRBD1 MRE11 ZHX2 PNO1 USP9X FAM50A ZMYM1 PPIL4 CKAP2 MYH14 UNC45A AGAP3 KPNA3 PRXL2A APMAP FAM3C FBLL1 HSPA1A WAPL HADHB SRP72 FDPS HAT1 NOC4L WDR43 CHD4 ATAD5 NANP PDCD4 LIG1 VDAC2 PAFAH1B3 RAB18 PGAM1 ATP5F1A CDK5RAP1 GNA13 CNDP2 RBM15 SPCS2 RPS6 EZR ZNF536 VAPB ADK ARID4B MYO6 NOP56 VPS52 KDM4B PFN1 GTSE1 ZFR VPS25 TCOF1 TLN1 RPN2 CTTN CPNE3 CAPN2 NNT CROCC SMARCA5 SHROOM3 GCFC2 GPKOW OAT ZNF629 CDKN2AIP SYNCRIP TRRAP COPB2 PWP2 PRIM1 SDE2 WRN HDHD5 POLR3B OXSR1 ZNF609 ARPC4 HNRNPA1 SNTB2 PI4KA VAPA RPS9 TBCD RAB10 ASCC3 CUL4A TMTC3 RALY SCAF11 DYRK1B PRPF19 NOLC1 APEX1 APBB1 CLUH NUDT21 KPNA2 TMEM165 KYAT3 S100A10 EYA3 XPC MACROD1 CCT6A MCM2 KDSR ACIN1 TOMM20 PLOD2 GET4 PSMD3 RBM33 CWC27 CRYZ RRAGC GSK3A PRC1 PSMD13 YARS2 FUS IPO8 SEC61B RUVBL2 RHEB NUDT19 ACTR1A MAGED2 PFKM ZNF687 TFRC LRWD1 PLK1 NDC1 ZC3H14 PGRMC2 ALDH18A1 FKBP5 HMGB3 GALNT2 ELOB AURKA CDS2 MACROH2A2 PITPNB DDX3X LETM1 SGPL1 RPN1 FAF2 ATP6V0A1 PUS1 CDCA2 UBA2 EIF3L HNRNPD MAP2K3 RAN YTHDC2 NIPSNAP1 WARS2 UBN2 AFG3L2 DBF4 PRPF8 H2AC20 PSME2 FANCI WDHD1 PPFIA1 PSAP EIF2B2 CCDC154 LCP1 NPM1 CKMT1A GMDS PPIL1 BRIX1 PSMD8 GTF3C4 PDCD6 RPL7A CACYBP CISD1 GLS ARFGAP2 RPS26 CMSS1 SPTAN1 PELP1 SUMO1 RPL8 PARP1 RPL14 MAZ TTF1 EMD CHORDC1 SRRT SHMT2 SMC1A DAD1 AP3D1 CD2BP2 DARS1 DEK GOT2 ANXA5 EWSR1 COPG2 XRN2 ZNF207 TRIM33 DDX47 UBTF ZBTB10 ZFP82 CLN6 KDM3B PLRG1 SNRPA1 ATP5MJ PLS3 CTR9 GTF2F2 USP39 ACOT1 RPL34 TK1 PSMB5 RPL26 BCS1L MRPS30 VRK1 FBXO7 DNM2 RRP7A TUBB KIFBP CHAF1A TOPBP1 SLC1A5 KRI1 RBBP4 DDB1 VIRMA WBP11 PA2G4 HSPG2 ACSS1 DOCK7 SDHB WRNIP1 JAGN1 SCAMP3 SNRPD3 ARHGEF2 TRMT1 EEF2 GNE EEFSEC NOMO2 TMEM214 GDI2 PIP4K2A RRP1B KIF11 SF1 DDX24 CDC27 DHX15 RPL12 PRPF38A RPL32 KHDRBS1 RAB7A GMPS HSPA5 RAC3 BRPF3 RACK1 CWC15 RPA1 SDHA RPL11 CBS BCCIP NSUN2 KIF2C WASHC5 POLA1 PFKFB2 PRRC2B OSBPL8 ARL1 COA3 GOLM1 MDC1 RAD50 SLC25A13 NOL10 HNRNPF COG2 NIPBL NRM SPAG7 MPG RAB35 PSMC5 PRPF3 HPRT1 EP400 NAA15 HDGFL2 RPS16 TOMM7 MARK2 DSG1 RAB14 FAM120A HSD17B4 GSPT1 MCM3AP LMF2 ZMYM2 CSNK1E MOV10 LANCL1 DVL3 VCL YWHAE PSMD12 PAK1IP1 UTP20 MTPAP PPP1CA S100A8 SSRP1 YWHAZ NCAPD2 SQOR RPL19 PCMT1 SERPINH1 SPTLC1 DRG2 GLUD1 IDE TIMM23 GEMIN5 ADPGK DLD ABCD3 PPIA USP10 NFIB RPLP0 PHF3 FRG1 PPME1 ARL6IP5 HADHA SMC2 BUD23 FDFT1 TRAPPC1 ANLN HDAC2 CARM1 TCERG1 ATP6V1D MAML1 UGGT1 YARS1 THAP4 STXBP3 HLTF DSP RCC1 CPNE1 BRI3BP ARID3B CKB RBM34 MRPS2 SENP3 EIF5A ZW10 CLINT1 NCOR1 RPS27 CBX5 SMC3 DNAJC10 PTPA CNN3 COPA PSIP1 SAFB ZNF281 UTP3 SSR4 ARHGAP1 COASY ABCB10 IFIT5 POLE VPS29 TSR1 AAR2 DDX54 SPTBN1 HDLBP RAB8A RFC2 ATP2A2 ZBTB33 CUL4B RANBP3 ATXN10 MICU2 VCP GFPT1 EPB41L2 MRPS35 DHCR7 SF3B6 DHX38 WDR46 STRN GNL1 NOC2L GNL2 UBLCP1 NUP93 IPO9 TRMT10C ERLIN2 SUGP1 DDX27 VCPIP1 ZC3HAV1 SRPK1 EIF3K RPS19 SEC23B RECQL EIF5B RPRD2 LIMA1 EMG1 SYNGAP1 ENO1 PSMA1 CBLL1 TBCB PLD3 MLH1 GTF3C1 PGM2 ESD NUP98 DPM1 PTCD3 POLDIP3 DDX55 TLK2 RPL29 ARF5 RPL23A TUFM RTF1 PABIR2 EBNA1BP2 AARS2 CISD2 MYO1D NIP7 NUP210 TRAPPC5 SNX5 TRIP13 RPL28 SON ALG10 GNAI3 A2M PHB2 GTF2A1 GRIN3A RPS8 COPS7A PPCS TMEM201 ACACA BOD1L1 GART NFXL1 CYB5R1 SEC23A LAMP1 LPCAT3 DDB2 JPT1 TEX10 TRMT1L YES1 EIF3H ACTR3 RER1 FBXO22 CKAP4 UTP25 ME2 DERA VAMP7 ERGIC1 GPHRB ALDH5A1 VPS51 GTPBP4 COLGALT1 SPART SNRPD2 YTHDF3 ATP5PB POLD3 EHD4 PRCC ADD1 ACO2 SPCS3 RAI1 IWS1 NUF2 TMX2 MKI67 PES1 RRM1 SEC63 AHCTF1 SUMO2 NPEPPS CACTIN SEC61A1 SERPINA3 MRPL37 HP1BP3 RRP1 PRMT1 MINPP1 NELFE PLAA ACTR1B HNRNPAB PRMT5 PCCA AP1G1 XPOT EIF3E EXOSC10 XPO5 LMAN2 OTUB1 AIFM1 CHAMP1 AMPD2 FLNA TMT1A SERBP1 MCCC1 CFAP20 DDX52 RPP30 AP1M1 TBC1D15 ELMOD2 PSMB1 SNRPD1 AMBP NUP50 MACROH2A1 EMC3 H1-4 FLII CMBL TUBB4A LUC7L3 MASTL INTS1 MFAP1 MPC2 EPRS1 UTP6 MAD2L1 TSN RAB13 CCNK YEATS2 REEP4 NELFA EXOC2 RAD18 CCT8 SPTLC2 MT-CO2 RPS29 WDR33 PLCG1 ATP1B3 PRKACA OCIAD2 RPL18 SRPRB PRKCA RPLP1 PABPC4 PSMC2 RAB34 MCM4 CTSD PGM1 NSDHL HEATR1 RLF PRPS1 TMEM97 GYS1 TMPO LRRC40 EIF2S1 NDUFS7 STX7 EIF4A3 PIGT ETAA1 COPS3 FASTKD4 ZNF250 MLEC SRPRA SEC22B TIMM50 CHEK2 SEC11A PRDX1 NIFK XPO7 CTPS1 CCT5 CNN2 LARS1 SEC24A PKM RTN3 TMEM43 SNRPC ZNF106 EMSY PAIP1 MTA1 NCOA3 ARCN1 PPP1CC RFC4 SNU13 SF3B2 UBR5 PPAT HNRNPA3 H4C1 ACOT7 ASPH EIF2A METTL3 MSH6 CUL1 CBX3 OXA1L SCAF1 SRP54 PAXBP1 ETF1 STMN1 ARHGEF1 PSME3 MMUT RRP12 GHITM TAF1 SMCHD1 SRP14 RPL4 LTA4H SUPV3L1 NT5C2 PRIM2 EIF4E2 IPO5 L3MBTL3 RPAP3 TRIM28 ACTN4 PSAT1 DDX6 UBE3C TCF20 BMS1 RHOG GSR PIGS TBC1D10B NSMCE3 H2AZ2 RPL27A DIMT1 SPDL1 ZFP1 CYCS HNRNPL HSPA8 IGF2BP1 HSP90AA1 NARS2 SUGP2 CNOT3 DHX16 FOXK1 LAMTOR1 QSER1 FLNB BTAF1 UBAP2L SMS TMCO1 TOX4 ATP5F1C AP2A1 NAA25 ICE1 QTRT2 PPP2R5D CASP8 RPL13A ING3 EDF1 ADSS2 ATP5PO EXOC4 TMEM205 PITPNA PRKAA2 BTF3L4 MSH2 ELAVL1 AGK

Column: mmc9.xlsx-SAINT_NT_CTF4_vs_HEK293-PreyGene; mmc9.xlsx-SAINT_CTF4_NT_Results_interact-PreyGene
Genes (1843): BUD23 PPIA MRPS7 TMEM205 MYBL2 PSMD8 CAND1 SAR1A UTRN SLC35B2 IQGAP1 MCCC1 ZC3H11A NOC3L RPL18 RREB1 DNAJB1 RPLP1 VDAC2 RPL5 RBM26 RAB34 PKM SFXN4 ZW10 WDR43 MCM2 SAFB PRKCD CYC1 EMC1 WDR18 DYNC1H1 ARHGAP1 XAB2 PRMT5 ASNS PICALM SLC25A21 PITPNA PPP1CB TNPO1 EZR VKORC1L1 GSK3B CHERP ZNF711 DSG1 CAD SNRPA1 DDX56 SMARCA4 AUP1 ISOC1 INTS1 RPL28 FRG1 DSP MTDH RPS24 CRNKL1 PGAM1 UTP20 TRAPPC5 SMARCD2 HDLBP EPRS1 RPL38 EMD SF1 ATP2A2 COA3 COASY RNF169 STIM1 KNOP1 DHX8 PPP2R1A HARS1 LMNA PFKL MMS19 RFC5 VCP RPL15 NUP153 KIF23 PRPF3 ARL6IP5 QSER1 COPS3 CORO1C BRD8 COIL ESD YARS1 PSMD12 RAB3GAP2 PSAT1 RRAGC TRAPPC3 SNRPD1 NOC2L ATP6V1C1 ALDH5A1 ARFGAP2 PHB1 PUF60 MYH9 PAPOLA GFPT1 IPO5 LARS1 NNT PRKCA THRAP3 SEC11A CDC37 KPNA3 PDIA4 MYLK HNRNPAB CCT5 LPCAT1 TMEM63A RANBP3 ACTN4 TSLIG3A KMT2A ANXA5 LRRC59 MTPAP CCDC137 PFKP FERMT2 AHCTF1 PSMD3 SNRPB2 NDUFS3 ZFR ORC4 GLS SRP72 MAPK9 BCAP31 RBMX TRMT1L STRN IGF2BP3 CHMP4B VCL EXOSC3 SMC4 HEATR1 JUP PGAM5 SEC31A DDX17 CCT4 NDUFS2 RPL6 SNRPC KIF2C CCAR2 DNMT1 TWF2 RARS2 LRRC40 RPS29 TIMM44 NAMPT RBM39 FTSJ3 STAT1 NDUFB3 EIF4E2 HMGB1 RNF168 SCAMP3 METTL3 NONO CUL4B SMC3 ERH HLA-A EDF1 SPDL1 RRM2 NUP205 CCT2 ATP5MJ LETM1 MYH10 DIS3 CPSF1 TIPRL ATP1B1 SRP68 TP53 CDK13 PBRM1 VIRMA HELLS RDX MKI67 DDX47 SLC38A2 FARSB NACA MAD2L1 PELP1 HSP90AB1 ZC3H18 PTDSS1 ADK SNU13 RER1 BLVRA FBXO7 ATP5PB SNAP23 SLC25A11 PHB2 GNA11 PTPN1 SACM1L CBLL1 PDCD5 YWHAQ AGPS PFKFB2 PKN1 COPS2 BTF3L4 ZNF207 CHID1 YES1 CPNE1 PGK1 CDK2 RPS8 BCOR MYBL1 SMG1 LRIF1 VPS52 ATAD5 BZW1 ING3 SFXN3 HLTF RNF2 DDX31 PCMT1 MRPS35 CAB39 IPO8 CKMT1A TOP1 TRRAP DNTTIP2 SDHA CYB5R1 YIF1A DDX18 HNRNPK VPS26A PPP1CC ADH5 RPS13 SUPT16H NBN MED27 ZBTB33 PTBP1 GSTO1 GMPR2 PSMB5 HEATR3 PRPSAP1 RECQL5 DNM2 PGM2 WDR46 FLOT1 FEN1 SERPINA1 ZNF250 TRIM33 SMARCE1 RPL9 L3MBTL3 TWF1 ATIC PRAF2 GNE SLC1A5 ZNF638 SUGP2 TMEM97 RPRD2 VPS51 EIF2S3 SON GEMIN5 LMF2 TFAM PYGL CDYL CBX3 ZNF687 CAPZA2 MORC3 APMAP COPG2 PAK1IP1 GART MED1 RBM28 RAB5A EIF3F GCLM PSMD1 GANAB UQCC1 CHD8 S100A10 GMDS PSMG1 PSME3IP1 ALDH7A1 ECI2 ATP5F1C BBX ZNF384 CISD1 KARS1 NUP85 MAPRE2 WDHD1 EIF4G3 PRIM1 ACOT1 SFPQ ORC3 NOC4L ADD1 PRPF19 PPP1CA AZGP1 RRS1 DARS1 DDX5 POLA2 PCYOX1 CSNK1E RRP12 SENP6 PABPC1 SCAF4 IMMT PARP2 HNRNPUL1 YEATS2 MMUT ELP1 MOV10 KPNA2 DNAJC11 CCT8 RPS23 SNRPB TPD52L2 ACTR3 PSMA7 NXF1 PPIL1 PREP PSMB3 OCIAD2 ZC3HAV1 NMD3 AAAS EMC3 RAB7A RPS16 KDM4B PMS1 ABCF1 PHIP TAF9 DOCK7 TBCB CKAP5 RBM34 ABCD3 UBTF CDIPT ATXN10 HNRNPD USP34 REEP4 ZRANB2 KMT2B ACTR1A ATP1A1 FBXO22 SLC7A1 KDSR IMP4 INTS7 EIF2S2 HMGB3 MFAP1 ERGIC1 FARSA MRPS30 VARS1 OLA1 RBM27 GK NUF2 PRPS1 CNN3 ERLIN2 MRPL37 STT3B ISYNA1 SYNGAP1 SSRP1 CROCC URB1 NARS1 RPL34 MCM10 RRBP1 SEH1L PDIA6 ARPC4 SERPINA6 PUS1 TOPBP1 PAFAH1B1 CCNK MTX1 PPP4C PPP2R2A MACROD1 OXSR1 MRPS24 GOT2 MAP4 CFDP1 SRRM1 TMX1 CDC5L CWC27 FKBP8 TPP2 ZBTB21 PPME1 NPM1 TMEM33 ALDH3A2 ESYT1 WDR1 LAMTOR1 LARP1 SDHB FKBP11 PDCD4 ALG6 FAM3C ZFC3H1 FBLL1 SLC25A6 UBN2 NCAPG ACO2 FABP5 H2AC20 A2M NOP58 HDHD5 RRP1 PRPF6 TLN1 BPTF PSMD13 KNL1 EBNA1BP2 UBA1 AP3D1 POLR3D PLOD1 PSMA4 NLE1 WDR3 VPS29 NIPSNAP1 ZMIZ2 LMAN2 LIN54 ZNF281 RNF113A PAICS EIF2B1 FDPS GSR ATP5MG YWHAB TBC1D10B SCYL1 NDUFS7 FASTKD4 AFG3L2 SRRT MAP1B EIF4H SAMHD1 SRBD1 CUL4A TBL2 CTH NANP KIF5B DYRK1B CMSS1 NMT1 GTF2F1 RPP30 KDM1A RPS11 NEMF MRPS9 HAT1 VCPIP1 SCCPDH SMARCAD1 HACL2 ANXA2 THAP4 ZNF91 ARID1B DHODH DHX16 EIF2AK2 ZNF292 RAB8A RPN1 TMEM201 PUM3 HNRNPA0 PREX1 EEF1A2 PSMD4 ALG5 SCO2 DDX51 PEBP1 TUBB SF3B1 DAP3 SBNO1 TUBB4A CNOT3 LPCAT3 RALY DDX6 ZNF609 RAB35 CBX5 PYGB CYCS ZNF629 SPTLC2 UQCRQ GDI2 SPEN ACOT9 TBCD TCF20 AASS PDS5A PPP2CA BRIX1 SPART HACL1 ELMOD2 SPTBN1 XPO1 HK2 ANP32B RBM33 ACTR2 DDX21 NRM CPNE3 HSPA4L AGK PRDX2 EIF2B2 MCM3AP MDC1 RAB6A SETD2 TRIM25 KIF2A NOL6 GNL1 SSB GOT1 RAB5B PSME2 TAF9B HNRNPF TBL3 MAPK1 HDAC2 ZFP82 PPIL4 ACOT7 SEC61A1 UBLCP1 PPM1G B2M RPL14 GNA13 RCC2 NUDT21 CCAR1 WARS1 CYP51A1 PUS7 XPO5 LIG3 DDX24 GMPS NSFL1C RBM5 CAPN1 TM9SF3 DHX9 YKT6 RRP1B ATP5MK GCN1 GPATCH1 RAB1B ACIN1 ACSL3 MAT2A TFIP11 MARK2 PRKAA1 CDC42 GPKOW ERO1A MT-ATP8 ASPH PRPS2 CMAS NCAPG2 GSTK1 PPP2R5D MCM3 HSPA5 IPO9 RAB21 RPF2 KHDRBS1 H1-3 GTF2I UBE2M SERBP1 SLFN11 PC U2AF2 RPL35A SKIC3 TOX4 CTBP2 ALDH18A1 BLMH RCL1 GNL2 PIGT SF3B2 PRKAG1 RFC2 PTCD3 SND1 SNRNP200 WRNIP1 ACLY GLUD1 VPS45 NIP7 SETX ELOB RTF1 UBA2 CISD2 ALG10 DHRS7B MCMBP ATP2B1 PA2G4 DIMT1 EXOSC9 UQCRC2 SCYL2 SUGP1 TXNL1 NSUN4 SNTB2 TXNRD1 MTHFD1 VTA1 ATRX POLR1E SRPRA PKP2 PSMC5 EEF1A1 HNRNPC POLD3 ZMYM4 ACAD9 RPL26 MGST1 NSF MAGED2 TOP2A MAPKAPK2 ATF7IP CTSD NDUFA9 TARDBP TMEM43 NDUFAF4 BSG SLC25A4 DLD LRPPRC NDUFA13 CBL IFRD2 CYRIB NSMCE1 CHAF1B TRPS1 TCP1 IFIT5 ZNF451 DPY19L1 KIF20B RAB5C TMCO1 ANLN SNRPE MAGT1 QTRT2 CHAMP1 NSDHL PLD3 TPI1 MAP4K4 TMEM209 PCNP FKBP4 EDC4 GTSE1 PRPSAP2 CASP8 BRI3BP PSMA1 SMAP1 SNRPD3 KIF11 RPL29 PAXBP1 UTP14A HSPA1A IWS1 POLA1 SEC23B THEM6 POLR1A AHSA1 RACGAP1 DDX10 TOE1 EIF4G2 KATNAL2 POLDIP3 GATAD2A HSD17B11 STK38 ICE1 EEF1E1 NUP50 ARF5 RBM4 RPS3A SCO1 MTCH2 VAPB VIM DNAJC10 EFTUD2 RPS6KB1 KRI1 RPA1 HSP90B1 PFKM STMN1 USP9X VAMP7 ELP3 BAZ1A CSTF3 ATP6V0A1 PPP1R10 EIF2A POLD1 MICU2 MAP7D3 ARPC1B NCOA3 EIF5A PDCD10 GCFC2 SMC2 PLAA S100A8 DDX54 RHOA NOL11 CNN2 MAP2K1 PI4KA UTP15 SGO1 AIFM1 DKC1 NFRKB MEPCE HSPA8 ILF2 UBE2N RAB13 GSK3A KDM3B EEFSEC DDX39B SMARCA5 TRMT10C MTCH1 NCAPH CACTIN ATP5F1B PDCD11 RPL19 RCC1 PDLIM1 RPL7 SLC27A2 SPTLC1 TAF1 GRHPR NUP214 CUL1 NDC1 SNF8 TYMS RHOG SYMPK SMARCB1 NSMCE3 DDX20 CNOT1 SLC25A3 RNASEH2B BOD1L1 NDUFA10 NUP107 HMGB2 SAMM50 PARP1 PAIP1 GOSR1 TBC1D15 ESS2 RBM12 RPL11 SF3A2 SLC2A1 ZNF195 CSE1L RUVBL2 U2SURP CLINT1 RPL27A MYBBP1A AKR1B1 CBR1 CWF19L1 AGAP3 OCRL YWHAZ G6PD NCBP1 ABCF2 MACROH2A1 EIF5B EIF4A3 COPB1 NARS2 AP3B1 CUL5 EIF3L PITRM1 EIF4A1 SCAF11 KIFC1 EIF4G1 GTF3C4 WARS2 SRP54 OBI1 GYS1 DDX52 EMG1 WASHC5 OAT ZNF536 RPS14 PKN3 RPL30 TUFM ABCE1 NVL MORC2 NAA25 NT5DC2 DAD1 RPS18 IPO7 STX7 SNX27 LTA4H SSR4 REV3L NUP98 PSMD6 ZDBF2 UTP18 H1-2 NOM1 RPL12 CARM1 SUB1 COLGALT1 POLR3C MGA NOL10 SUPV3L1 UBR4 AARS2 PIK3C3 PTRH2 IBTK ARF6 CLIC4 PSMA6 CDC73 UBR5 COX6C DIAPH1 RPS20 TTF2 SRP14 GPHRB CACYBP KPNB1 CPSF7 RPL36 BYSL CMTR1 WAPL SAP30BP CCNT1 POLR2A HNRNPL TM9SF2 RAD18 UTP25 NFIB LDHB STIP1 CEBPZ DVL2 MT-CO2 PPCS GNPDA1 PLK1 TUBGCP3 CYB5B FOXK1 TOMM20 COMT BAZ1B HDGFL2 GPI FLII DNAAF5 CRKL HPRT1 TIMM50 ATP5PO CDCA2 USP39 WDR70 RPL35 SEC24A SPCS2 NELFA PRRC2B COPS5 APBB1 CBX1 CDK9 CSK XRN2 CNDP2 ERCC5 CALM2 PSIP1 UTP6 SMARCC1 DNAJC7 RFC3 CAPN2 NEK9 TMEM14C MOB1B DARS2 RTN3 MTX2 DVL3 ATP5MF PPP2R5C NR3C1 DDB2 GSPT1 SNW1 ME2 SNRPD2 EWSR1 STAG2 TCERG1 PRKAA2 SERPINA3 CTTN AURKB LIMA1 ZC3H14 SEC24C PRRC2C OXA1L AP2A2 HBS1L EIF3K CDK5 AURKA USP10 SLX4 ZMYM2 CHEK2 HM13 UGGT1 PWP2 LRWD1 EXOSC7 PAF1 NT5DC1 SARS2 LDHA HSPG2 H2AZ2 TP53BP1 SNX5 CTNNA1 PTBP2 DRG2 VDAC3 RBM17 RPS4X RTCB UBAP2L DIDO1 RAD50 EEF2 AARS1 SCAF1 NUP93 TOP2B IDE TFRC CDKN2AIP NDUFV1 RPL27 STX12 PTPA MSH2 CTNNA2 PHGDH TCOF1 DDX42 MAPK13 SAFB2 RIF1 USP14 PPIB OSBPL8 TMPO DNM1L EPHX1 TAF4 ALDOC GTPBP4 RPS2 RPS6 NUP210 CKAP2 MDN1 PGRMC2 NPEPPS COPG1 PCID2 BRCA1 XRCC6 CHD4 CAMK2D SPTAN1 TMED9 SFXN1 YARS2 GCLC GATAD2B H1-10 COPA MTOR LEMD2 PLEKHG5 FIP1L1 PPP5C LTN1 PRPF38A PHF21A ORC2 EIF2S1 EIF3M LMAN1 PRXL2A CPVL BMS1 COXFA4 MSH6 TRIP13 MRE11 TEX10 DPM1 NCOR1 DHX35 ENO1 SART1 SLC25A1 DDX39A PSMD2 BCLAF1 PRRC2A FKBP5 SSR1 TASOR YTHDC2 CNP EIF3G TMEM165 EIF4A2 STT3A ARHGEF1 RNPEP ALDOA NIPSNAP2 SERPINH1 RPL13 NKRF TSHZ3 EIF3C MPC2 LYAR WDR5 SLTM EIF3A RBM15 WDFY1 MCM6 NAE1 MACF1 PPIL2 SF3B3 WDR33 CUL3 PRDX3 RARS1 YBX1 ZNF512B RUVBL1 ACSL1 PSMC2 THOC2 DDX27 TTF1 PCCA NOLC1 RANGAP1 KIFBP TRMT1 SPAG9 ARFGAP3 PGM1 ATP1B3 SART3 ACTR1B COQ8A KAT6A KPRP CLPTM1 ADNP MTREX GOLT1B RPS19 RBM22 ATAD3B GET4 HIGD1A MCM7 RO60 KRR1 RPS27L GHITM CANX H4C1 RPS26 RBBP6 PPP6C MTHFD1L PSMD7 G3BP1 UFL1 ARF4 CUL2 YWHAE FAF2 ABCB7 HAUS6 MPG AQR DHX38 MRPS27 SRPRB UNG FUS MBOAT7 TECR PCBP1 CD2BP2 NELFE CCT7 ARL1 BAX FAM120A ADSS2 TRAP1 BLM GSTM3 PLRG1 ITIH4 PRPF38B SF3A1 GOSR2 SF3B6 METTL1 SORD MATR3 CBS RPL7L1 MRPS2 TKT YME1L1 PALLD MRTO4 GTF2A1 COPB2 ZNF605 LSS CAP1 PSMB2 ERGIC2 HP1BP3 PAFAH1B3 PFN1 CP SLC16A1 RAB1A FIGNL1 FHOD3 EMC7 AP1M1 RBM25 DHX30 SAAL1 AGL NAT14 TMED10 KDELR2 HSD17B4 MAZ JPT1 GTF3C1 SRPK1 RPS27 ARPC3 ILF3 ANAPC5 TAMM41 TAF6 ZSWIM8 XPO7 FHL1 NUCLEOLIN PRKDC PLS1 PDCD6 GAPDH YTHDF2 LCP1 YWHAH GNL3 RAB14 FAM162A API5 BROX ADPGK PRDX6 PMPCA TM9SF4 SEC63 PSPC1 MCTS1 SMARCA1 MAP2K4 TPR CLIC1 GBE1 FLNA EPB41L2 ADAR TBP PTBP3 ATP6V1H PSMD11 VPS35 ETFB ERMP1 CCDC154 CHAF1A DHX15 MAPRE1 EPB41L3 ATP5F1E AAR2 CLASP2 VPS25 FLYWCH2 TMTC3 TRAPPC1 EIF3B PHF3 PIAS2 TST TK1 CRYZ RRM1 TOMM40 NOMO2 DDX55 SGPL1 DHCR7 MCM4 GTF2F2 RPS3 JAGN1 AP3M1 CLN6 EML4 NUCKS1 MTA1 ZFP1 ATAD3A RHEB DIAPH3 ASCC3 ATP6V1D WBP11 DCDC1 YTHDF3 RPS10 RBM10 PRPF8 HNRNPA1 TLK2 MDH2 CCNB1 GTF3C5 PRPF4 TRIM28 RPS5 XRCC5 NME3 TOMM22 TMT1A ARHGDIA SQOR RPS25 EIF3H ZNF106 EMSY RAN SLC25A5 COX15 COPZ1 AMBP GLO1 STXBP3 CHTOP MASTL EMC4 SET GALNT2 XPOT ZNF280D RANBP2 ATAD1 ARPC2 HSPA4 CDK1 MYO1C RPL17 PRCC SUCLA2 NAT10 HNRNPM VWA8 MRPL22 TSN CDK12 MACROH2A2 EIF3E ESF1 ARCN1 PRKACA AP3S1 SMS UROD PRMT7 DERL1 ARL8A ARID4B ADD3 DPP3 CTR9 GOLM1 IK DDOST PSMG2 FDFT1 HSP90AA1 EHD4 SF3A3 NSUN2 MPDU1 LANCL1 ECI1 TAGLN2 GBF1 DYSF TMEM214 HSPA9 NOL9 ZHX2 EXOSC10 AP1G1 RBBP4 ANXA7 GNAI3 SEC23A NCKAP1 SHROOM3 HSPD1 MOGS LUC7L3 APOO NCAPD2 AMPD2 LCLAT1 PSME1 TOMM7 WDR75 ZMYM1 KPNA6 MORF4L2 KMT2C CDK4 TIMM23 PABIR2 SLU7 ACACA ELAVL1 IRS4 OSBP RAB10 PPFIA1 PIGS AP2M1 HK1 SNX2 RBP4 PGM3 MDH1 HADHB NUP155 PNO1 SHMT1 MCU BUB3 PRMT1 ZNF829 TELO2 POLR3B TSR1 ETAA1 MAML1 TMX2 UNC45A RPL24 CSNK1A1 CAPNS1 OTUB1 HSPBP1 SYNCRIP CCNB2 NUDC SALL2 RPL7A RPLP0 MSH3 AP1B1 VDAC1 WRN MRPL19 EEF1G ARF3 PLCG1 NUDT19 AP2S1 FBL SENP3 ZNF512 CFAP20 RAB18 CARS2 INTS11 LIG1 FAM50A SUPT5H ARAF TCAF1 MRPL16 LRRC41 DCXR PIP4K2A CWC22 ELAC2 ZBTB10 AP2A1 XPC POLR2B FMR1 CHORDC1 NT5C2 GTPBP1 RDH11 DVL1 GAPVD1 RPS15A MYO1B GPATCH4 CCDC47 APEX1 IGF2BP1 NUP188 DERA PNP PRIM2 MGST3 SEC61B RPL8 CDK11B NIFK NASP RPS9 BZW2 CDK5RAP1 RECQL TARS1 POGLUT2 BRD9 SARM1 UBE3C RFX5 BTAF1 RPAP3 CYFIP2 LBR FLNB LAMP1 ACSS1 RPN2 POGZ SPTBN5 POLR1B RAC3 RPL37A RPL13A RBM14 SMU1 PES1 BRPF3 SMC1A PGD FXR2 RPL32 MLH1 DHX40 CMBL DOLPP1 MTA2 DNAJC19 MSN DDX3X PRPF31 PPAN PTPN11 DCAKD DEK NCLN EXOC2 SDAD1 HCFC1 TPX2 BCS1L ARID3B PITPNB WDR36 GRIN3A MLEC RAI1 MIF H1-4 PRDX1 IGBP1 RPL23 RPL3 HNRNPR ECPAS COPS7A BCCIP PRPF40A TARS2 PREB UTP3 PRP4K HUWE1 ETF1 RACK1 ACADVL CHD1L DYNLL1 USP7 CCDC93 PLS3 KPNA1 SLC25A13 EBP MINPP1 DHX37 OCIAD1 SHMT2 THUMPD1 TUBGCP2 EIF3D MYO1D NOP56 PFAS RBM42 CHD1 SEC22B RPL23A HSPH1 RPSA SUMO1 ZNF318 PIGR RFC4 HSD17B12 PDS5B EYA3 PLOD2 DHCR24 IARS1 STAT3 NFXL1 CDS2 MCM5 BRIP1 RAC1 DDX41 RSL1D1 SURF4 ADSL DDB1 CCT6A RPS6KA1 SUMO2 SIN3A DDRGK1 NOP2 CLSPN SPCS3 THOC5 LAS1L CLUH UIMC1 VRK1 PRC1 IPO4 PABPC4 UTP4 CKAP4 CKB PSME3 ASS1 SLC3A2 RPL4 DBF4 TTLL12 SLC4A1AP TSFM ATP5F1A COX4I1 VAPA NANS PPP4R3A SMAD2 ZMPSTE24 HADHA RRP7A SDE2 EXOC4 NIPBL NAA15 KHSRP COG2 HACD3 PSAP MYO6 SPAG7 ARID1A RFC1 RPL21 MYH14 SUGT1 RLF AHCY CYB5R3 HLCS AIMP2 CYFIP1 PHAX CTPS1 DCUN1D5 INTS12 CNOT9 VAT1 NOP14 U2AF1 ARHGEF2 EP400 FASN SMCHD1 DHX57 MYCBP2 MMS22L MAP2K3 PPAT RPL10A RDH14 CDC27 ANKFY1 REEP5 HNRNPA2B1 DRG1 NCOR2 ABCB10 TRABD PSMB1 PAK4 CCDC22 NAA50 XPNPEP1 CENPI CWC15 POLE CLTC KYAT3 HNRNPU HNRNPA3 CSNK2A2 FANCI ILKAP
